Paper: PMC6987317
Source: Rummagene, which extracts columns of genes from supplementary tables. Genes are given as human symbols even where the study used another organism, and not in the table's order.

Column: fneur-10-01424.nxml--Gene
Caption: of them showed significant association after correcting for multiple testing (Bonferroni) in both databases (**Table 2**)  Genetic association analysis results for rare variantsDTNAFAM136ADPTPTPN22NFKB1TLR2CXCL10MTHFRSLC44A2NOS3NOTCH2
Genes (11): CXCL10 DPT DTNA MTHFR NFKB1 NOS3 NOTCH2 PTPN22 SLC44A2 TIMCC TLR2

Column: Table_1.DOCX-0-Gene_symbol
Caption: common single nucleotide polymorphisms (SNPs) have been meaningfully detected in patients with MD (11–35) (**Supplementary Table 1**)  Click here for additional data file
Genes (40): ADD1 AQP4 AQP5 CAV1 CCL2 CCL5 CD4 CHGA CXCL10 CXCL9 DPT DTNA GPX4 GPX5 HCFC1 HLA-C HLA-DRB1 HSPA1A IL6 KCNE1 KCNE3 MICA MTHFR MYD88 NFKB1 NOS3 NOTCH2 PARP1 PRKCB PTGS2 PTPN22 SEMA3D SIK1 SLC44A2 SLC8A1 TIMCC TLR10 TLR2 TLR9 TNF
